Paper: PMC11250262 (part 1 of 2)
Source: Rummagene, which extracts columns of genes from supplementary tables. Genes are given as human symbols even where the study used another organism, and not in the table's order.

Column: 41588_2024_1798_MOESM4_ESM.xlsx-ST5_ExWAS-Unnamed_0; 41588_2024_1798_MOESM4_ESM.xlsx-ST6_ExPHEWAS-Unnamed_0; 41588_2024_1798_MOESM4_ESM.xlsx-ST12_PGS_inter-Gene_name
Genes (6): KDM4C MC3R MKRN3 PDE10A TACR3 ZNF483

Column: 41588_2024_1798_MOESM4_ESM.xlsx-ST18_665_top_menarche_genes-gene; 41588_2024_1798_MOESM4_ESM.xlsx-ST21_weight_traj-Unnamed_2; 41588_2024_1798_MOESM4_ESM.xlsx-ST35_665_GTEx_exp-Gene
Genes (638): AAK1 ACP1 ACVR2A ADAM23 ADAR ADCY1 ADCY3 ADCY6 ADCY8 AFF3 AFF4 AHI1 AKAP11 AKAP7 AKAP8 AKT3 ALKBH3 ALMS1 AMPD1 ANAPC4 ANKFN1 ANKLE1 ANKRD35 ARB2A ARHGEF10 ARID1A ARID5B ARSJ ARTN ASAP1 ASCC3 ASIC2 ASTN2 ATE1 ATF7IP ATG4B BANK1 BARHL2 BBS4 BBX BCKDHB BCL11B BCL2L11 BDNF BEND7 BET1L BLTP3A BPNT2 BRAF BRD10 BRD3 BRSK2 BRWD3 BTBD3 BTBD9 BTG1 BTN3A3 BTRC C10orf53 C14orf39 C3orf38 C8orf88 CA8 CACNA1C CACNA1D CADM1 CALCR CAMK1D CAMKMT CAMTA1 CAPRIN2 CASD1 CASP10 CBLN1 CBLN2 CBX4 CCDC170 CCDC85A CCDC88C CCNT2 CD14 CDADC1 CDHR3 CDKAL1 CENPP CENPW CHD2 CHD4 CHD7 CHMP1A CHMP2B CHN2 CHPF2 CLCN3 CLYBL CNBD2 CNTN1 CNTN4 CNTN6 COG5 COG6 COMMD6 CPNE8 CRAT CREB1 CRNKL1 CSMD3 CTBP2 CTSH CUX2 CYFIP2 CYP19A1 CYRIA CYSTM1 DAPK2 DARS2 DBR1 DCAF12 DCAF4 DCP2 DCTN5 DDC DDIT4 DEGS2 DENND5B DET1 DGKB DGKK DIAPH3 DIS3L DISP2 DLG2 DLK1 DMAP1 DNAJB1 DNAJC21 DNM1 DNMT3B DOCK1 DPP10 DSCAM DST ECE2 ECM1 EEF1A1 EEF1AKMT1 EFS EID2 EIF4G3 ELP3 EMB EMC1 EMSY ENAH ENDOU ENO3 ENO4 ENOX2 ENTPD6 ENTREP2 EP300 EPHB6 EPHX2 EPM2AIP1 ERBB3 ERBB4 ETAA1 ETFDH ETV1 EXOC4 EXT1 FAIM FAM114A2 FAM120A FAM120B FAM163A FAM171B FBLL1 FBRSL1 FBXL17 FBXO38 FBXO9 FBXW8 FCER2 FCN1 FHIT FIBP FIGN FLRT1 FLT3 FOS FOXD2 FOXO1 FOXO3 FOXP4 FRK FSTL5 FTO FUT2 FUT8 FZD1 GABRA1 GABRA2 GABRE GADD45G GALR1 GAREM1 GAS2 GCDH GDAP1 GEN1 GHR GLI2 GLS GNA11 GNAO1 GNAQ GNRH1 GP2 GPD2 GPR27 GPR83 GPX7 GRHPR GRID1 GRK5 GRN GRP GTF2IRD2 GUF1 HAUS1 HCRTR2 HDAC4 HDHD2 HIPK3 HIVEP1 HIVEP2 HK1 HLA-DRA HLA-F HLTF HMBS HMG20A HMGA2 HMGXB3 HNRNPDL HPRT1 HSD17B10 HSD17B7 HSPA8 HTR1B HTR1F IGF1R IGFLR1 IMMP2L IMPA2 INHBA INHBB INSR IQCK IREB2 ISCU JAG2 JAK2 JARID2 JMJD1C KANSL1 KAT8 KCNA1 KCNB2 KCTD13 KCTD15 KCTD8 KDM1B KDM4C KDM7A KISS1 KLF16 KLHDC10 KLHL29 KRR1 KTN1 LEAP2 LEPR LGALS1 LMO3 LMX1B LONRF1 LRFN2 LRP12 LRP1B LRRC8B LSAMP LSM4 LSM5 LURAP1L MACROD2 MAD1L1 MAEL MAGEB3 MANF MAP3K10 MAST3 MAST4 MBLAC2 MBNL1 MBNL2 MC3R MC4R MDGA2 MED13 MED13L MED15 MEF2C MEST METAP1D METTL25 MEX3B MLIP MLXIP MMP10 MORC3 MPPED2 MRPL33 MRPS35 MSANTD1 MSH6 MSL2 MSRA MSTO1 MTIF3 N4BP1 NAPA NAV3 NBDY NBPF3 NCOR1 NCOR2 NDN NDST4 NDUFS4 NEGR1 NEUROD1 NFAT5 NFIB NFKBIA NIPBL NISCH NKAIN1 NKAIN2 NKX2-2 NLGN2 NLRC3 NME2 NMNAT3 NMT1 NOL4 NOP56 NOSTRIN NPBWR1 NPEPL1 NPEPPS NPTXR NR4A2 NR5A2 NRXN1 NSMCE2 NT5C2 NTRK2 NYAP2 NYNRIN OLA1 OLFM3 OMA1 OSBP2 OTX2 PABIR1 PACSIN3 PALM PAM PAPPA2 PARD3B PARK7 PARN PCDHA8 PCSK1 PCSK2 PDE10A PDE11A PDE4D PDE8B PDILT PDS5B PEMT PEX2 PFN2 PGD PGM2L1 PHC2 PHF21A PIAS1 PIGG PIKFYVE PIN1 PJA1 PKP4 PLEKHA5 PLSCR3 PML PNISR PNKP POC1B POLR1D POM121 POU3F1 PPM1F PPP3CA PPP3R2 PRDM2 PRDM5 PRDX5 PREP PRKD1 PRPF40A PSMG1 PSMG3 PTN PTPRJ PTPRN PTPRN2 PTPRS PUS1 PUS10 PXMP4 RAB1A RABEPK RAD52 RANBP17 RASA2 RB1CC1 RFWD3 RNF185 RNLS RORA RORB RPA3 RPE RPP21 RPP40 RPS4X RPS6KC1 RPTOR RRN3 RSF1 RUFY1 RUVBL1 RUVBL2 RXRG RYR2 SACK1B SALL3 SATB2 SCAI SCAMP1 SCMH1 SCN2A SDK1 SEC16B SEMA6C SENP6 SETBP1 SFT2D2 SGIP1 SH2B1 SH2D6 SHPRH SIL1 SIRAL2 SKI SLC25A27 SLC2A13 SLC35G2 SLC41A1 SLC4A4 SLC4A9 SLC5A7 SLIT3 SLITRK4 SMAD2 SMAD5 SMARCA2 SMARCA4 SMARCAD1 SMARCC1 SMG6 SMIM15 SNAP91 SNRPN SOCS2 SORCS3 SOS1 SOX3 SOX4 SOX5 SOX6 SPATS2 SPINT1 SPOCK3 SPPL3 SPRY4 SREBF2 SREK1IP1 SRGN SRSF4 SSBP2 SSBP3 SST STARD4 STK32C STXBP4 SULF2 SULT4A1 SUMO1 SYNE1 SYT10 SYTL4 TAC3 TACR3 TAF6 TAX1BP1 TBCA TBX3 TCEAL2 TCERG1 TCF4 TCTN3 TEAD1 TENM2 TERF2IP TET2 TET3 TEX29 TFAP2B TGFBRAP1 THADA THOC1 THRB THSD7B THUMPD1 TLE1 TLE3 TLR4 TMEM120A TMEM135 TMEM154 TMEM161B TMEM164 TMEM244 TMEM245 TMEM38B TNFSF10 TNNI3K TNRC18 TNRC6A TOP1MT TP53BP1 TP53I11 TP53INP2 TRA2A TRA2B TRIM17 TRIM29 TRIM41 TRIM66 TRIP12 TRPC6 TRPM3 TRPS1 TSPAN10 TYRO3 UBE2B UBE2E2 UBE2E3 UBE2G2 UBE2I UBE3A UBE3B UBN2 UBQLN1 UNC13C UNC79 UPF3A USP10 USP28 USP4 USP47 VEGFA VEGFC VGLL4 VPS13C VPS26B VPS36 VRK2 VSTM2L WDR25 WDR43 WSCD1 WWC1 WWP1 XPR1 YIPF3 YIPF4 YPEL4 YWHAB ZBTB10 ZBTB20 ZBTB46 ZBTB7C ZFHX3 ZFP42 ZIC4 ZKSCAN8 ZNF133 ZNF229 ZNF280B ZNF280D ZNF292 ZNF326 ZNF331 ZNF445 ZNF446 ZNF462 ZNF483 ZNF526 ZNF536 ZNF618 ZNF652 ZSCAN12

Column: 41588_2024_1798_MOESM4_ESM.xlsx-ST18_665_top_menarche_genes-high_scorers
Genes (136): A4GNT ACBD6 AFF4 AGER ALMS1 ARHGEF7 ARTN ASAP1 BANK1 BEND6 BIRC6 BRIP1 BRWD1 BYSL C3orf62 CAMK2D CAMLG CAMTA1 CAPG CBFA2T2 CBX6 CCDC40 CHCHD3 CHD1L CRTAM CSRNP3 DDX51 DGKI DISP2 DLGAP1 DNAJB2 DPYS DTD1 ECM2 EIF4E3 ELFN2 ESR1 FABP3 FANCL FBXO36 FBXW7 FCER2 FEZF1 FNDC3A FNDC9 FSHB FST FUT2 GEMIN6 GHSR GOLGA4 GP1BA GPD2 GPR151 GRIN3A HACE1 HLF HNRNPH1 HTT IFT88 IL20RB INO80D IPO8 IREB2 ITIH4 KCTD10 KNOP1 LANCL1 LEKR1 LRRC32 LRRK2 MAD1L1 MRPL46 NBL1 NCLN NEK1 NKX2-1 NME1-NME2 NPBWR1 NR1D2 NR4A2 NSMCE3 NUCKS1 NUDT14 OCEL1 OGDHL OLFM2 PARK7 PARP12 PATZ1 PCDHA1 PDE4B PDE8B PLEKHM3 POU1F1 PPID PPM1A PPP1R9A PTPRK PWWP2B RABEPK RAD54L2 RALB RBM39 RUVBL2 SCAI SDF2L1 SEMA4D SIM1 SLC38A10 SLC5A3 SMAD2 SNRPC SNRPN SNX1 SNX11 SOX4 SPDYA SPINT1 TBCA TET1 TET3 TLR4 TOMM40 TRAPPC8 TRIM33 TTC17 TYW1B WDR25 WSB1 WSCD2 ZBTB35 ZC3H4 ZFHX4 ZNF236 ZNF852

Column: 41588_2024_1798_MOESM4_ESM.xlsx-ST19_Top_gene_per_1080_signal-Top_Gene_in_Discovery_G2G
Genes (712): AAK1 ACP1 ACVR2A ADAM23 ADAR ADCY1 ADCY3 ADCY6 ADCY8 ADGRB3 ADGRL2 AFF3 AFF4 AHI1 AKAP11 AKAP7 AKAP8 AKT3 ALKBH1 ALKBH3 ALMS1 AMPD1 ANAPC4 ANKFN1 ANKLE1 ANKRD35 ANXA1 AOC3 ARB2A ARHGEF10 ARID1A ARID5B ARSJ ARTN ASAP1 ASCC3 ASIC2 ASTN2 ATE1 ATF7IP ATG4B AUTS2 BANK1 BARHL2 BASP1 BBS4 BBX BCKDHB BCL11B BCL2L11 BDNF BEND7 BET1L BHLHE22 BLTP3A BPI BPNT2 BRAF BRD1 BRD10 BRD3 BRSK2 BRWD3 BTBD3 BTBD9 BTG1 BTN3A3 BTRC BUB3 C10orf53 C14orf39 C17orf75 C1QTNF6 C3orf38 C8orf88 CA8 CACNA1C CACNA1D CADM1 CALCR CAMK1D CAMKMT CAMTA1 CAPRIN2 CASD1 CASP10 CBLN1 CBLN2 CBX4 CCDC170 CCDC85A CCDC88C CCNT2 CCSER2 CD14 CDADC1 CDH8 CDHR3 CDKAL1 CENPP CENPW CHD2 CHD4 CHD7 CHMP1A CHMP2B CHN2 CHPF2 CHSY3 CLCN3 CLYBL CNBD2 CNTN1 CNTN4 CNTN6 CNTNAP5 COG5 COG6 COMMD6 CPNE8 CRAT CREB1 CRNKL1 CSMD1 CSMD3 CTBP2 CTSH CUX2 CYFIP2 CYP19A1 CYRIA CYSTM1 DAPK2 DARS2 DBR1 DCAF12 DCAF12L1 DCAF4 DCC DCP2 DCTN5 DDC DDIT4 DEGS2 DENND5B DET1 DGKB DGKK DIAPH3 DIS3L DISP2 DLG2 DLK1 DMAP1 DMD DNAJB1 DNAJC21 DNM1 DNMT3B DOCK1 DPP10 DRC10 DSCAM DST DYNLL2 EBF1 ECE2 ECM1 EEF1A1 EEF1AKMT1 EFS EID2 EIF4G3 ELAVL2 ELP3 EMB EMC1 EMSY ENAH ENDOU ENO3 ENO4 ENOX2 ENTPD6 ENTREP2 EP300 EPHB6 EPHX2 EPM2AIP1 ERBB3 ERBB4 ETAA1 ETFDH ETV1 EXOC4 EXT1 EYS FAIM FAM114A2 FAM120A FAM120B FAM163A FAM171B FAM9B FARS2 FBLL1 FBRSL1 FBXL17 FBXO38 FBXO9 FBXW8 FCER2 FCN1 FHIT FIBP FIGN FLRT1 FLT3 FOS FOXD2 FOXO1 FOXO3 FOXP4 FRK FSTL5 FTO FUT2 FUT8 FZD1 GABRA1 GABRA2 GABRE GADD45G GALR1 GAREM1 GAS2 GCDH GDAP1 GEN1 GFRA1 GHR GLI2 GLS GNA11 GNAO1 GNAQ GNRH1 GP2 GPC5 GPD2 GPR101 GPR27 GPR83 GPX7 GRHPR GRID1 GRIN2B GRK5 GRN GRP GRXCR1 GTF2H1 GTF2IRD2 GUF1 HAUS1 HCRTR2 HDAC4 HDGFL1 HDHD2 HIPK3 HIVEP1 HIVEP2 HK1 HLA-DRA HLA-F HLTF HMBS HMG20A HMGA2 HMGXB3 HNF4G HNRNPDL HPRT1 HSD17B10 HSD17B7 HSPA8 HTR1B HTR1F IGF1R IGFLR1 IMMP2L IMPA2 INHBA INHBB INSR INSYN2B IQCJ IQCK IREB2 ISCU JAG2 JAK2 JARID2 JMJD1C KANSL1 KAT8 KCNA1 KCNB2 KCNH8 KCNK9 KCTD13 KCTD15 KCTD8 KDM1B KDM4C KDM7A KIR2DS4 KISS1 KLF16 KLHDC10 KLHL29 KRR1 KTN1 LEAP2 LEPR LGALS1 LMO3 LMX1B LONRF1 LRFN2 LRIG3 LRP12 LRP1B LRRC8B LSAMP LSM4 LSM5 LURAP1L MACROD2 MAD1L1 MAEL MAGEB3 MANF MAP3K10 MAST3 MAST4 MBLAC2 MBNL1 MBNL2 MC3R MC4R MDGA2 MED13 MED13L MED15 MEF2C MEST METAP1D METTL25 MEX3B MLIP MLXIP MMP10 MORC3 MPPED2 MRPL33 MRPS35 MSANTD1 MSANTD3 MSH6 MSL2 MSRA MSTO1 MTIF3 MYEF2 N4BP1 NAPA NAV3 NBDY NBPF3 NCOR1 NCOR2 NDN NDST4 NDUFA12 NDUFS4 NEBL NEDD1 NEGR1 NEUROD1 NFAT5 NFIB NFKBIA NIPBL NISCH NKAIN1 NKAIN2 NKX2-2 NLGN2 NLRC3 NME2 NMNAT3 NMT1 NOD2 NOL4 NOP56 NOSTRIN NPBWR1 NPEPL1 NPEPPS NPTXR NR4A2 NR5A2 NRG3 NRXN1 NSMCE2 NT5C2 NTRK2 NUDT12 NUP35 NYAP2 NYNRIN ODC1 OLA1 OLFM3 OMA1 OSBP2 OTX2 PABIR1 PACSIN3 PALM PAM PAPPA2 PARD3B PARK7 PARN PCDH7 PCDHA8 PCSK1 PCSK2 PDE10A PDE11A PDE4D PDE8B PDILT PDS5B PEMT PEX2 PFN2 PGD PGM2L1 PHC2 PHF21A PIAS1 PIGG PIKFYVE PIN1 PITRM1 PJA1 PKP4 PLEKHA5 PLSCR3 PML PNISR PNKP POC1B POLR1D POM121 POU3F1 PPM1F PPP3CA PPP3R2 PRDM2 PRDM5 PRDX5 PREP PREX2 PRKD1 PRPF40A PSMG1 PSMG3 PTN PTPRD PTPRJ PTPRN PTPRN2 PTPRS PUS1 PUS10 PXMP4 RAB1A RABEPK RAD52 RANBP17 RASA2 RB1CC1 RBFOX1 RFWD3 RNF185 RNLS RORA RORB RPA3 RPA4 RPE RPP21 RPP40 RPS4X RPS6KC1 RPTOR RRN3 RSF1 RUFY1 RUVBL1 RUVBL2 RXRG RYR2 SACK1B SALL1 SALL3 SAMD5 SATB1 SATB2 SCAI SCAMP1 SCMH1 SCN2A SDK1 SEC16B SEC23A SEMA6C SENP6 SETBP1 SFT2D2 SGIP1 SH2B1 SH2D6 SHPRH SIL1 SIRAL2 SKI SLC25A27 SLC2A13 SLC35G2 SLC41A1 SLC4A4 SLC4A9 SLC5A7 SLIT3 SLITRK4 SMAD2 SMAD5 SMARCA2 SMARCA4 SMARCAD1 SMARCC1 SMG6 SMIM15 SNAP91 SNRPN SOCS2 SORCS3 SOS1 SOX1 SOX3 SOX4 SOX5 SOX6 SPATS2 SPINT1 SPOCK3 SPPL3 SPRY4 SREBF2 SREK1IP1 SRGN SRSF4 SSBP2 SSBP3 SSPN SST STARD4 STK32C STXBP4 SULF2 SULT4A1 SUMO1 SYNE1 SYT10 SYTL4 TAC3 TACR3 TAF6 TAX1BP1 TBCA TBX3 TCEAL2 TCERG1 TCF4 TCTN3 TEAD1 TENM2 TENT5A TERF2IP TET2 TET3 TEX29 TEX47 TFAP2B TGFBRAP1 THADA THOC1 THRB THSD7B THUMPD1 TLE1 TLE3 TLR4 TM7SF3 TMEM120A TMEM135 TMEM154 TMEM161B TMEM164 TMEM229A TMEM244 TMEM245 TMEM38B TMF1 TNFSF10 TNNI3K TNPO1 TNRC18 TNRC6A TOP1MT TP53BP1 TP53I11 TP53INP2 TRA2A TRA2B TRIM17 TRIM29 TRIM41 TRIM66 TRIP12 TRPC6 TRPM3 TRPS1 TSPAN10 TSPAN15 TYRO3 UBE2B UBE2E2 UBE2E3 UBE2G2 UBE2I UBE3A UBE3B UBN2 UBQLN1 UNC13C UNC79 UPF3A USP10 USP28 USP4 USP47 VEGFA VEGFC VGLL4 VIPR1 VPS13C VPS26B VPS36 VRK2 VSTM2L WDR25 WDR43 WSCD1 WWC1 WWOX WWP1 XPR1 YIPF3 YIPF4 YPEL4 YWHAB ZBTB10 ZBTB20 ZBTB46 ZBTB7C ZFHX3 ZFP42 ZIC3 ZIC4 ZKSCAN8 ZNF133 ZNF229 ZNF280B ZNF280D ZNF292 ZNF326 ZNF331 ZNF445 ZNF446 ZNF462 ZNF483 ZNF526 ZNF536 ZNF618 ZNF652 ZSCAN12

Column: 41588_2024_1798_MOESM4_ESM.xlsx-ST20_BMI_coloc-Top_G2G_Gene
Genes (711): AAK1 ACP1 ACVR2A ADAM23 ADAR ADCY1 ADCY3 ADCY6 ADCY8 ADGRB3 ADGRL2 AFF3 AFF4 AHI1 AKAP11 AKAP7 AKAP8 AKT3 ALKBH1 ALKBH3 ALMS1 AMPD1 ANAPC4 ANKFN1 ANKLE1 ANKRD35 ANXA1 AOC3 ARB2A ARID1A ARID5B ARNT ARSJ ARTN ASAP1 ASCC3 ASIC2 ASTN2 ATE1 ATF7IP ATG4B AUTS2 BANK1 BARHL2 BASP1 BBS4 BBX BCKDHB BCL11B BCL2L11 BDNF BEND7 BET1L BHLHE22 BLTP3A BPI BPNT2 BRAF BRD1 BRD10 BRD3 BRSK2 BRWD3 BTBD3 BTBD9 BTG1 BTN3A3 BTRC BUB3 C10orf53 C14orf39 C17orf75 C1QTNF6 C3orf38 C8orf88 CA8 CACNA1C CACNA1D CADM1 CALCR CAMK1D CAMKMT CAMTA1 CAPRIN2 CASD1 CASP10 CASZ1 CBLN1 CBLN2 CBX4 CCDC170 CCDC85A CCDC88C CCNT2 CCSER2 CD14 CDADC1 CDH8 CDHR3 CDKAL1 CENPP CENPW CHD2 CHD4 CHD7 CHMP1A CHMP2B CHN2 CHPF2 CHSY3 CLCN3 CLYBL CNBD2 CNTN1 CNTN4 CNTN6 CNTNAP5 COG5 COG6 COMMD6 CPNE8 CRAT CREB1 CRNKL1 CSMD1 CSMD3 CTBP2 CTSH CUX2 CYFIP2 CYP19A1 CYRIA CYSTM1 DAPK2 DARS2 DBR1 DCAF12 DCAF12L1 DCAF4 DCC DCP2 DCTN5 DDC DDIT4 DEGS2 DENND5B DET1 DGKB DGKK DIAPH3 DIS3L DISP2 DLG2 DLGAP2 DLK1 DMAP1 DMD DNAJB1 DNAJC21 DNM1 DNMT3B DOCK1 DPP10 DRC10 DST DYNLL2 EBF1 ECE2 ECM1 EEF1A1 EEF1AKMT1 EFS EID2 EIF4G3 ELAVL2 ELP3 EMB EMC1 EMSY ENAH ENDOU ENO3 ENO4 ENOX2 ENTPD6 ENTREP2 EP300 EPHB6 EPHX2 EPM2AIP1 ERBB3 ERBB4 ETAA1 ETFDH ETV1 EXOC4 EXT1 EYS FAIM FAM114A2 FAM120A FAM120B FAM163A FAM171B FAM9B FARS2 FBLL1 FBRSL1 FBXL17 FBXO38 FBXO9 FBXW8 FCER2 FCN1 FHIT FIBP FIGN FLRT1 FLT3 FOS FOXD2 FOXO1 FOXO3 FOXP4 FRK FSTL5 FTO FUT2 FUT8 FZD1 GABRA1 GABRA2 GABRE GADD45G GALR1 GAREM1 GAS2 GCDH GDAP1 GEN1 GFRA1 GHR GLI2 GLS GNA11 GNAO1 GNAQ GNRH1 GP2 GPC5 GPD2 GPR101 GPR27 GPR83 GPX7 GRHPR GRID1 GRIN2B GRK5 GRN GRP GRXCR1 GTF2H1 GTF2IRD2 GTF3A GUF1 HAUS1 HCRTR2 HDAC4 HDGFL1 HDHD2 HIPK3 HIVEP1 HIVEP2 HK1 HLA-DRA HLA-F HLTF HMBS HMG20A HMGA2 HMGXB3 HNF4G HNRNPDL HPRT1 HSD17B10 HSD17B7 HSPA8 HTR1B HTR1F IGF1R IGFLR1 IMMP2L IMPA2 INHBA INHBB INSR INSYN2B IQCJ IQCK IREB2 ISCU JAG2 JAK2 JARID2 JMJD1C KANSL1 KAT8 KCNA1 KCNB2 KCNH8 KCNK9 KCTD13 KCTD15 KCTD8 KDM1B KDM4C KDM7A KISS1 KLF16 KLHDC10 KLHL29 KRR1 KTN1 LEAP2 LEPR LGALS1 LILRA2 LMO3 LMX1B LONRF1 LRFN2 LRIG3 LRP12 LRP1B LRRC8B LSAMP LSM4 LSM5 LURAP1L MACROD2 MAD1L1 MAEL MAGEB3 MANF MAP3K10 MAST3 MAST4 MBLAC2 MBNL1 MBNL2 MC3R MC4R MDGA2 MED13 MED13L MED15 MEF2C MEST METAP1D METTL25 MEX3B MLIP MLXIP MMP10 MORC3 MPPED2 MRPL33 MRPS35 MSANTD1 MSANTD3 MSH6 MSL2 MSRA MSTO1 MYEF2 N4BP1 NAPA NAV3 NBDY NBPF3 NCOR1 NCOR2 NDN NDST4 NDUFA12 NDUFS4 NEBL NEDD1 NEGR1 NEUROD1 NFAT5 NFIB NFKBIA NIPBL NISCH NKAIN1 NKAIN2 NKX2-2 NLGN2 NLRC3 NME2 NMNAT3 NMT1 NOD2 NOL4 NOP56 NOSTRIN NPBWR1 NPEPL1 NPEPPS NPTXR NR4A2 NR5A2 NRG3 NRXN1 NSMCE2 NT5C2 NTRK2 NUDT12 NUP35 NYAP2 NYNRIN ODC1 OLA1 OLFM3 OMA1 OSBP2 OTX2 PABIR1 PACSIN3 PALM PAM PAPPA2 PARD3B PARK7 PARN PCDH7 PCDHA8 PCSK1 PCSK2 PDE10A PDE11A PDE4D PDE8B PDILT PDS5B PEMT PEX2 PFN2 PGM2L1 PHC2 PHF21A PIAS1 PIGG PIKFYVE PIN1 PITRM1 PJA1 PKP4 PLEKHA5 PLSCR3 PML PNISR PNKP POC1B POLR1D POM121 POU3F1 PPM1F PPP3CA PPP3R2 PRDM2 PRDM5 PRDX5 PREP PREX2 PRKD1 PRPF40A PSMG1 PSMG3 PTN PTPRD PTPRJ PTPRN PTPRN2 PTPRS PUS1 PUS10 PXMP4 RAB1A RABEPK RAD52 RANBP17 RASA2 RB1CC1 RBFOX1 RFWD3 RNF185 RNLS RORA RORB RPA3 RPA4 RPE RPP21 RPP40 RPS4X RPS6KC1 RPTOR RRN3 RSF1 RUFY1 RUVBL1 RUVBL2 RXRG RYR2 SACK1B SALL1 SALL3 SAMD5 SATB1 SATB2 SCAI SCAMP1 SCMH1 SCN2A SDK1 SEC16B SEC23A SENP6 SETBP1 SFT2D2 SGIP1 SH2B1 SH2D6 SHPRH SIL1 SIRAL2 SKI SLC25A27 SLC2A13 SLC35G2 SLC41A1 SLC4A4 SLC4A9 SLC5A7 SLIT3 SLITRK4 SMAD2 SMAD5 SMARCA2 SMARCA4 SMARCAD1 SMARCC1 SMG6 SMIM15 SNAP91 SNRPN SOCS2 SORCS3 SOS1 SOX1 SOX3 SOX4 SOX5 SOX6 SPATS2 SPINT1 SPOCK3 SPPL3 SPRY4 SREBF2 SREK1IP1 SRGN SRSF4 SSBP2 SSBP3 SSC5D SSPN SST STARD4 STK32C STXBP4 SULF2 SULT4A1 SUMO1 SYNE1 SYT10 SYTL4 TAC3 TACR3 TAF6 TAX1BP1 TBX3 TCEAL2 TCERG1 TCF4 TCTN3 TEAD1 TENM2 TENT5A TERF2IP TET2 TET3 TEX29 TEX47 TFAP2B TGFBRAP1 THADA THOC1 THRB THSD7B THUMPD1 TLE1 TLE3 TLR4 TM7SF3 TMEM120A TMEM135 TMEM154 TMEM161B TMEM164 TMEM229A TMEM244 TMEM245 TMEM38B TMF1 TNFSF10 TNNI3K TNPO1 TNRC18 TNRC6A TOP1MT TP53BP1 TP53I11 TP53INP2 TRA2A TRA2B TRIM17 TRIM29 TRIM41 TRIM66 TRIP12 TRPC6 TRPM3 TRPS1 TSPAN10 TSPAN15 TYRO3 UBE2B UBE2E2 UBE2E3 UBE2G2 UBE2I UBE3A UBE3B UBN2 UBQLN1 UNC13C UNC79 UPF3A USP10 USP4 USP47 VEGFA VEGFC VGLL4 VIPR1 VPS13C VPS26B VPS36 VRK2 VSTM2L WDR25 WDR43 WSCD1 WWC1 WWOX WWP1 XPR1 YIPF3 YIPF4 YPEL4 YWHAB ZBTB10 ZBTB16 ZBTB20 ZBTB46 ZBTB7C ZFHX3 ZFP42 ZIC3 ZIC4 ZKSCAN8 ZNF133 ZNF229 ZNF280B ZNF280D ZNF292 ZNF326 ZNF331 ZNF445 ZNF446 ZNF462 ZNF483 ZNF526 ZNF536 ZNF618 ZNF652 ZSCAN12

Column: 41588_2024_1798_MOESM4_ESM.xlsx-ST28_GPCRs_in_AAM-Gene_name
Genes (24): C5AR1 CALCR CMKLR2 FFAR2 GALR1 GALR3 GHSR GPR22 GPR26 GPR27 GPR45 GPR83 GRM2 LGR4 LPAR1 LPAR5 LPAR6 MC3R MC4R MCHR1 OXER1 PRLHR PTH2R VIPR1

Column: 41588_2024_1798_MOESM4_ESM.xlsx-ST32_Menopause_coloc-Top_G2G_AAM_Gene
Genes (33): ANAPC4 CALCR CCNT2 CHD4 CHD7 CTBP2 ENAH GCDH GNRH1 HIPK3 IREB2 KIR2DS4 LEAP2 MAGEB3 MPPED2 MRPL33 MSH6 MSL2 NT5C2 PXMP4 RAD52 RSF1 SCAI SIRAL2 SMG6 SPINT1 SUMO1 TP53BP1 TRIP12 TYRO3 USP4 WDR43 YIPF4

Column: 41588_2024_1798_MOESM4_ESM.xlsx-ST33_Menopause_signals_coloc-Top_G2G_AAM_gene_Rsq_0_4_if_not_available_then_top_G2G_menopause_gene
Genes (37): ANAPC4 BLNK BRD3 CALCR CHEK2 COL7A1 DDX11 DEPTOR EIF4E ERLIN1 FANCA GORASP2 INHBB ITIH4 LBR MPPED2 MSH6 MSI2 NT5C2 PPARG PTPRJ PUS10 PXMP4 RAD18 RAD52 RIBC2 RSF1 SPINT1 SPRY4 TNPO3 TP53BP1 TRIP12 WDR43 WWOX YBX2 YIPF4 ZNF91

Column: 41588_2024_1798_MOESM4_ESM.xlsx-ST34_DDR_gene_lists-Jackson_DDR
Genes (614): ABL1 ABRAXAS1 ABRAXAS2 ACD ADH5 AKAP8 ALDH2 ALKBH1 ALKBH2 ALKBH3 APEX1 APEX2 APLF APTX ARID1A ARID1B ARID2 ASCC1 ASCC2 ASCC3 ASF1A ASF1B ATAD5 ATF2 ATM ATMIN ATR ATRIP ATRX AUNIP AURKA BABAM1 BABAM2 BACH1 BAP1 BARD1 BAZ1B BCAS2 BCCIP BEND3 BLM BMI1 BOD1L1 BRAP BRAT1 BRCA1 BRCA2 BRCC3 BRD4 BRD7 BRD8 BRD9 BRIP1 BUB1B CAND1 CBX3 CBX5 CCNB1 CCNB2 CCNB3 CCNC CCNE1 CCNH CDC25A CDC25B CDC25C CDC5L CDCA5 CDK1 CDK12 CDK2 CDK7 CDK8 CDK9 CDKN1A CDKN1B CENPS CENPX CEP164 CEP63 CETN2 CFAP410 CGAS CHAF1A CHAF1B CHD1 CHD1L CHD4 CHEK1 CHEK2 CHFR CHTF18 CLSPN CNOT4 CNOT7 COPS2 COPS3 COPS4 COPS5 COPS6 COPS7A COPS7B COPS8 CREBBP CRY1 CRY2 CTC1 CTCF CUL1 CUL2 CUL3 CUL4A CUL4B CUL5 CUL7 CUL9 CYREN DAXX DBF4 DCAF11 DCLRE1A DCLRE1B DCLRE1C DDB1 DDB2 DDI1 DDI2 DDX11 DDX5 DICER1 DMC1 DNA2 DNMT1 DNTT DROSHA DSCC1 DTX3L DUT DYNLL1 DYRK1A EEPD1 EID3 ELOA ELOB ELOC EME1 EME2 EMSY ENY2 EP300 ERCC1 ERCC2 ERCC3 ERCC4 ERCC5 ERCC6 ERCC6L ERCC6L2 ERCC8 ESCO2 ETAA1 EXD2 EXO1 EXO5 EYA1 EYA2 EYA3 EYA4 FAAP100 FAAP20 FAAP24 FAM111A FAM111B FAN1 FANCA FANCB FANCC FANCD2 FANCE FANCF FANCG FANCI FANCL FANCM FBH1 FBXW7 FEN1 FIGNL1 FOXM1 FOXN3 FZR1 GADD45A GCNA GEN1 GID8 GTF2H1 GTF2H2 GTF2H3 GTF2H4 GTF2H5 H2AX H2AZ1 HDAC1 HDAC10 HDAC2 HDAC3 HDAC4 HDAC9 HELB HELQ HERC2 HES1 HIPK2 HLTF HMCES HMGB1 HMGB2 HNRNPK HPF1 HUS1 HUS1B HUWE1 INIP INO80 INO80B INO80C INO80D INO80E INTS3 KAT5 KAT8 KDM1A KLHL15 KMT5B KMT5C LIG1 LIG3 LIG4 LMNA MAD2L2 MAEA MAPK14 MAPKAPK2 MASTL MBD4 MCM10 MCM2 MCM3 MCM3AP MCM4 MCM5 MCM6 MCM7 MCM8 MCM9 MCPH1 MCRS1 MDC1 MDM2 MDM4 MEN1 MGMT MLH1 MLH3 MMS19 MMS22L MNAT1 MORF4L1 MORF4L2 MPG MRE11 MSH2 MSH3 MSH4 MSH5 MSH6 MTA1 MTREX MUS81 MUTYH NABP1 NABP2 NAE1 NBN NEDD8 NEIL1 NEIL2 NEIL3 NEK1 NEK11 NEK6 NELFB NFRKB NHEJ1 NIPBL NME1 NONO NPM1 NSMCE1 NSMCE2 NSMCE3 NSMCE4A NTHL1 NUDT16L1 OGG1 ORC2 OTUB1 OTUB2 PALB2 PARG PARP1 PARP14 PARP15 PARP2 PARP3 PARP4 PARP9 PARPBP PAXIP1 PAXX PCNA PIAS1 PIAS4 PIF1 PIN1 PLK1 PLK3 PML PMS1 PMS2 PNKP POLA1 POLB POLD1 POLD2 POLD3 POLD4 POLE POLE2 POLE3 POLE4 POLG POLG2 POLH POLI POLK POLL POLM POLN POLQ POT1 PRIM1 PRIM2 PRIMPOL PRKDC PRMT1 PRMT5 PRPF19 PWWP3A RAD1 RAD17 RAD18 RAD21 RAD23A RAD23B RAD50 RAD51 RAD51AP1 RAD51B RAD51C RAD51D RAD52 RAD54B RAD54L RAD54L2 RAD9A RAD9B RADX RAG1 RAG2 RANBP9 RAP1A RBBP7 RBBP8 RBM7 RBX1 RDM1 RECQL RECQL4 RECQL5 REV1 REV3L RFC1 RFC2 RFC3 RFC4 RFC5 RFWD3 RHNO1 RIF1 RING1 RMI1 RMI2 RMND5A RNASEH2A RNASEH2B RNF111 RNF126 RNF138 RNF146 RNF168 RNF169 RNF2 RNF20 RNF4 RNF40 RNF8 RPA1 RPA2 RPA3 RPA4 RPAIN RRM1 RRM2 RRM2B RTEL1 RUVBL1 RUVBL2 SALL4 SAMHD1 SCAI SENP2 SENP6 SENP7 SENP8 SERBP1 SETD1A SETD2 SETMAR SETX SF3B1 SFPQ SFR1 SHLD1 SHLD2 SHLD3 SHPRH SIRT1 SIRT6 SKP1 SLFN11 SLX1A SLX1B SLX4 SMARCA2 SMARCA4 SMARCA5 SMARCAD1 SMARCAL1 SMARCB1 SMARCC1 SMARCC2 SMARCD1 SMARCE1 SMC1A SMC1B SMC2 SMC3 SMC4 SMC5 SMC6 SMCHD1 SMG1 SMUG1 SOD1 SPIDR SPO11 SPRTN SSBP1 SSBP2 SSBP3 SSRP1 STAG1 STAG2 STN1 SUMO1 SUMO2 SUMO3 SUMO4 SUPT16H SUPT6H SUV39H1 SUV39H2 SWI5 SWSAP1 TCOF1 TDG TDP1 TDP2 TELO2 TEN1 TERF1 TERF2 TERF2IP TERT TET1 TET2 TET3 TEX264 THRAP3 TICRR TIMELESS TINF2 TIPIN TNKS TONSL TOP1 TOP2A TOP2B TOP3A TOP3B TOPBP1 TOPORS TP53 TP53BP1 TP63 TP73 TPP1 TPX2 TRAIP TREX1 TREX2 TRIM24 TRIM28 TRIM29 TRIM34 TRIP12 TRRAP TTI1 TTI2 UBA1 UBA2 UBA3 UBA5 UBB UBC UBE2A UBE2B UBE2C UBE2D1 UBE2D2 UBE2D3 UBE2I UBE2K UBE2M UBE2N UBE2R2 UBE2S UBE2T UBE2U UBE2V1 UBE2V2 UBE2W UBQLN4 UBR5 UCHL5 UFC1 UFL1 UFM1 UFSP1 UFSP2 UHRF1 UHRF2 UIMC1 UNG UPF1 USP1 USP10 USP11 USP22 USP28 USP3 USP37 USP45 USP47 USP51 USP7 UVRAG UVSSA VCP WAPL WDR26 WDR48 WDR70 WDR76 WEE1 WRAP53 WRN WRNIP1 XAB2 XPA XPC XRCC1 XRCC2 XRCC3 XRCC4 XRCC5 XRCC6 YBX1 YPEL5 ZGRF1 ZNF451 ZRANB3 ZSWIM7
